Source: Rummagene, which extracts columns of genes from supplementary tables. Genes are given as human symbols even where the study used another organism, and not in the table's order.

Genes (1762): AAK1 AARS1 AASDHPPT AASS AATF ABCD1 ABCD3 ABCE1 ABCF1 ABCF3 ABHD10 ACAA1 ACAA2 ACAD10 ACAD9 ACADVL ACAT1 ACAT2 ACIN1 ACLY ACO2 ACOT13 ACOT7 ACOT8 ACOT9 ACOX1 ACOX3 ACSBG2 ACSF2 ACSL1 ACSL3 ACSL4 ACSS1 ACSS2 ACTN1 ACTN4 ACTR10 ACTR2 ACTR3 ACTR6 ADAR ADH5 ADRM1 ADSL AFF1 AFF4 AFG3L2 AGPS AHCY AHCYL1 AHNAK AHSA1 AIFM1 AIMP1 AIMP2 AK1 AK2 AK3 AK4 AKAP12 AKAP9 AKR1B1 ALAS1 ALDH18A1 ALDH1A3 ALDH1B1 ALDH3A2 ALDH4A1 ALDH6A1 ALDH7A1 ALDH9A1 ALDOC ALG5 ALKBH5 ALYREF AMACR AMMECR1L ANAPC2 ANAPC7 ANKRD11 ANKRD28 ANKRD44 ANKRD54 ANO1 ANO5 ANP32B ANP32E ANXA1 ANXA11 ANXA4 ANXA5 ANXA6 AP1AR AP1G1 AP3B1 AP3D1 AP3S1 APP AQR ARAP1 ARCN1 ARFIP1 ARHGAP1 ARHGAP12 ARHGAP17 ARHGAP5 ARHGDIA ARID1A ARID1B ARID4A ARID4B ARIH1 ARNT ARPC1A ARPC2 ARPC3 ARPC4 ARRB1 ASCC3 ASH2L ASNS ATAD3A ATAD3B ATAD5 ATIC ATL2 ATM ATOX1 ATP1A1 ATP2A2 ATP5F1A ATP5F1B ATP5F1C ATP5F1D ATP5F1E ATP5IF1 ATP5MJ ATP5PB ATP5PD ATP5PF ATP5PO ATP6V1A ATP6V1B2 ATP6V1C1 ATP6V1G1 ATP6V1H ATP7A ATPAF2 ATRX BAG4 BAIAP2L1 BANF1 BAX BAZ1A BAZ1B BBS4 BBX BCAP31 BCAT2 BCCIP BCKDHB BCKDK BCL2 BCL7A BCL9L BCLAF1 BCS1L BEND3 BICD1 BICD2 BLVRA BOD1L1 BOP1 BPHL BRD1 BRD2 BRD3 BRD4 BRD7 BRD8 BRD9 BRF1 BRIX1 BRPF1 BUB3 BUD23 BZW1 BZW2 C11orf58 C12orf57 C1orf174 C1orf52 CA13 CABIN1 CACTIN CACYBP CAD CALR CAMK2D CANX CAP1 CAPN2 CAPNS1 CAPZA1 CAPZA2 CAPZB CARMIL1 CARS1 CASP8AP2 CAST CAT CBFB CBR1 CBR3 CBX3 CCAR2 CCDC116 CCDC47 CCDC51 CCDC59 CCDC6 CCDC82 CCDC86 CCDC88A CCDC91 CCNK CCT2 CCT3 CCT4 CCT5 CCT6A CCT7 CCT8 CD59 CDC23 CDC37 CDC42 CDC5L CDK1 CDK11B CDK5 CDK5RAP2 CDK7 CDK9 CDKN1C CDKN2AIP CDV3 CEBPZ CELF1 CENPQ CEP44 CFAP44 CFDP1 CFL1 CHAF1A CHAMP1 CHCHD3 CHD3 CHD4 CHERP CHI3L2 CHORDC1 CHTOP CIC CISD1 CISD2 CIZ1 CKAP5 CLIC1 CLIC4 CLINT1 CLIP1 CLPB CLPP CLTA CLTC CLVS2 CLYBL CMAS CMBL CMC4 CMPK1 CMSS1 CMTR1 CNDP2 CNGA1 CNN3 CNOT3 CNP CNPY3 CNRIP1 COASY COG1 COG2 COIL COMMD4 COMT COPA COPB1 COPB2 COPG1 COPS2 COPS3 COPZ1 COQ7 COQ8B CORO1C COTL1 COX17 COX18 COX5B COX6B1 CPNE1 CPNE2 CPNE3 CPOX CPSF1 CPSF6 CPT2 CRAT CRCP CREBBP CREBRF CRELD2 CRKL CRTC3 CRYZ CS CSDE1 CSE1L CSPP1 CSRP1 CSTB CSTF3 CT45A10 CTDP1 CTH CTPS1 CTSB CTTN CUL1 CUL2 CUL3 CUL4A CUL4B CUL5 CWC15 CWF19L1 CYB5B CYB5R3 CYCS CYP27A1 CYP51A1 DAB2IP DAP3 DARS1 DARS2 DAZAP1 DBI DBNL DBR1 DBT DCAF5 DCPS DCTN1 DCTN2 DCXR DDB1 DDOST DDX1 DDX17 DDX21 DDX23 DDX24 DDX39A DDX39B DDX42 DDX46 DDX5 DDX54 DDX55 DDX56 DDX6 DECR1 DECR2 DEK DERA DGKH DHCR7 DHRS2 DHTKD1 DHX15 DHX16 DHX38 DHX9 DIAPH1 DIAPH3 DIDO1 DIP2A DIS3 DKC1 DLAT DLD DLST DMAC2L DMAP1 DMXL2 DNAAF10 DNAJA1 DNAJA3 DNAJB1 DNAJB11 DNAJC3 DNAJC8 DNM1L DNMT1 DNTTIP1 DOCK10 DOCK7 DPYD DRAP1 DRG1 DRG2 DST DSTN DTYMK DUS3L DUSP11 DUSP3 DYNC1H1 DYNC1LI1 DYNLL1 DYNLL2 EAF1 EBNA1BP2 ECH1 ECHDC1 ECHS1 ECI1 ECI2 ECPAS EDF1 EEA1 EED EEF1A2 EEF1G EEF2 EFHC2 EHHADH EIF2A EIF2AK2 EIF2AK4 EIF2B3 EIF2S1 EIF2S2 EIF2S3 EIF3A EIF3B EIF3D EIF3E EIF3H EIF3I EIF3J EIF3L EIF3M EIF4A1 EIF4E EIF5B ELAVL1 ELOA ELOB ELP1 ELP3 EML4 ENAH ENO1 ENO2 ENOPH1 ENY2 EP300 EPB41L2 EPB41L3 EPC1 EPRS1 ERG28 ERH ERI3 ERLIN1 ERO1A ERP29 ESCO1 ESD ESYT1 ETFA ETFB ETS1 ETV3 EWSR1 EXOC1 EXOC3 EXOSC2 EXOSC5 EXOSC9 EZR FABP5 FAHD1 FAM32A FARSB FASN FASTKD1 FASTKD4 FAU FBL FBXL17 FCSK FDPS FDXR FEN1 FERMT2 FH FIP1L1 FKBP1A FKBP2 FKBP3 FKBP4 FLII FLNA FLYWCH2 FMR1 FNBP1L FRRS1 FSCN1 FTO FTSJ3 FUBP1 FUS FYCO1 G3BP1 G6PD GABPA GADD45GIP1 GALE GALK2 GALNT7 GANAB GAPDH GAPVD1 GARS1 GART GATAD1 GBE1 GBP2 GCC2 GCDH GCFC2 GCLM GCN1 GCSH GDI2 GET3 GFM1 GFPT1 GGCT GLO1 GLOD4 GLS GLUD2 GLUL GLYR1 GMDS GMFB GNB1L GNB2 GNE GNL3 GNPAT GNPDA1 GNPNAT1 GOLGA4 GORASP2 GOT1 GOT2 GPATCH11 GPD2 GPI GPS1 GPT2 GPX4 GRB10 GRB2 GRHPR GRPEL1 GSK3A GSN GSPT1 GSR GSS GSTK1 GSTO1 GSTZ1 GTF2E1 GTF2F1 GTF2F2 GTF2I GTF3C4 GTPBP4 GXYLT2 GZMA H1-10 H1-2 H1-3 H1-4 H1-5 H2AX H2AZ1 H2AZ2 H2BC13 H2BC14 H2BC15 H2BC18 H2BC26 H2BC5 H4C7 HACL1 HADH HADHA HADHB HARS1 HARS2 HCFC1 HDAC1 HDAC2 HDGF HDHD5 HDLBP HEBP1 HIBADH HIBCH HINT1 HINT2 HIRA HIVEP1 HK1 HK2 HMBS HMGA1 HMGA2 HMGB1 HMGB2 HMGB3 HMGCL HMGCS1 HMGN1 HMGN2 HNRNPA1 HNRNPA2B1 HNRNPA3 HNRNPAB HNRNPC HNRNPD HNRNPDL HNRNPF HNRNPH1 HNRNPK HNRNPL HNRNPLL HNRNPM HNRNPR HNRNPU HNRNPUL1 HNRNPUL2 HP1BP3 HPF1 HSD17B10 HSD17B4 HSDL2 HSP90AA1 HSP90AB1 HSP90B1 HSPA4 HSPA5 HSPA8 HSPA9 HSPB1 HSPD1 HSPE1 HSPH1 HTATSF1 HYOU1 IARS1 IARS2 ICE1 IDH1 IDH2 IDH3A IDH3B IDH3G IFI16 IFIT3 IFIT5 IGF1R IK ILF2 ILF3 ILK ILKAP IMMT IMPA1 IMPACT IMPDH2 ING4 INIP INPP4B INTS1 INTS10 INTS12 INTS14 INTS4 IPO5 IQGAP1 IRF2BP1 IST1 ITGA6 ITPR3 IVD JADE2 JADE3 JPT2 KARS1 KAT14 KAT2B KAT6A KAT7 KAT8 KBTBD8 KDM6A KHDRBS3 KHSRP KIAA1143 KIF11 KIF13A KIF1B KIF5B KMT2A KMT2C KMT2D KPNB1 KRI1 KRT1 KRT10 KRT2 KTN1 L2HGDH LACTB2 LAMTOR5 LANCL1 LAP3 LARP1 LARP7 LARS1 LAS1L LASP1 LBR LCLAT1 LCMT1 LDHA LDHB LEMD3 LETM1 LGALS1 LGALS3 LGMN LIG1 LIMA1 LLPH LMBRD2 LMNA LMNB1 LMNB2 LONP1 LONP2 LPGAT1 LPIN1 LRPAP1 LRPPRC LRRC40 LRRC59 LRRFIP1 LRTM3 LRWD1 LSM14B LUC7L2 LUC7L3 LYAR LYN LYPLA1 LYPLA2 LYRM4 LZIC MACF1 MAFG MAGEA4 MAGED2 MAIP1 MAK16 MAML1 MANF MAP2K3 MAP4 MAPK8 MAPRE1 MARK2 MARS1 MATR3 MBTD1 MCAM MCAT MCCC1 MCCC2 MCEE MCM2 MCM3 MCM4 MCM5 MCMBP MCRS1 MCTS1 MCU MCUR1 MDH1 MDH2 MDN1 ME1 ME2 MEAF6 MECP2 MECR MED1 MED10 MED12 MED13L MED16 MED17 MED28 MED6 MEF2D METAP1 METTL16 MICU1 MIDEAS MIF MITF MIX23 MLEC MLH1 MLLT3 MMADHC MMP3 MMS19 MOB4 MOCS3 MORC3 MPDZ MPHOSPH10 MPHOSPH6 MPP7 MRGBP MRI1 MRPL12 MRPL15 MRPL19 MRPL28 MRPL42 MRPL46 MRPL47 MRPL53 MRPS18A MRPS18B MRPS2 MRPS23 MRPS27 MRPS28 MRPS30 MRPS31 MRPS7 MRRF MSH2 MSN MSRB2 MTA2 MTAP MTHFD1 MTHFD1L MTHFD2 MTHFS MTIF2 MTMR12 MTREX MTURN MVP MXRA7 MYBBP1A MYC MYG1 MYH10 MYH9 MYL6 MYO18A MYO1A MYO5A MYO6 NAA15 NAA50 NACA NACC1 NADK2 NAE1 NAMPT NANS NAP1L1 NAP1L4 NARF NARS1 NARS2 NASP NAT10 NBAS NBN NCAPD2 NCAPD3 NCAPH NCBP1 NCBP3 NCKAP1 NCOA1 NCOA2 NCOA3 NCOA6 NCOA7 NCOR1 NDUFA10 NDUFA3 NDUFA9 NDUFAB1 NDUFB3 NDUFB6 NDUFC2 NDUFS1 NDUFS3 NDUFV2 NEK9 NELFE NEMF NFIB NHERF1 NIBAN2 NIF3L1 NIPBL NIPSNAP1 NIPSNAP2 NIT1 NIT2 NLN NMI NNT NOC3L NOL10 NOLC1 NONO NOP2 NOP56 NOP58 NOSIP NPAS1 NPAT NPEPPS NPLOC4 NPM1 NQO1 NQO2 NRDC NSD2 NSD3 NSF NSFL1C NSUN2 NT5DC1 NT5DC3 NUB1 NUCB1 NUCKS1 NUCLEOLIN NUDT21 NUDT5 NUDT9 NUMA1 NUP188 NUP205 NUP50 NUP62 NUP85 NUP88 NUP93 NUP98 OAS3 OCRL OGDH OGDHL OGT OLA1 OPA1 OSBPL2 OSBPL6 OSTF1 OTUB1 OTUD7B OXCT1 OXSM P4HA1 P4HB PA2G4 PACSIN2 PACSIN3 PAF1 PAFAH1B1 PAICS PAK1IP1 PAK2 PALMD PAPOLA PAPSS1 PARK7 PARN PARP1 PARP14 PARVB PAXIP1 PBK PC PCBD2 PCBP1 PCK2 PCNA PCNP PCYOX1 PDAP1 PDCD11 PDCD5 PDHA1 PDHB PDHX PDIA3 PDIA4 PDLIM2 PDP1 PDPK1 PDS5A PDS5B PEX2 PFDN1 PFDN6 PFKL PFKM PFKP PFN1 PGAM1 PGAM5 PGD PGK1 PGM1 PGM2 PGM2L1 PGP PHB1 PHB2 PHF3 PHF5A PHGDH PHIP PHLDA1 PI4KA PIGK PIK3CB PIK3R4 PITPNA PITPNB PITRM1 PKD1L3 PKM PKN2 PLAA PLCG1 PLEC PLIN3 PLPBP PLS1 PLS3 PMFBP1 PML PMM2 PMPCA PNISR PNPT1 POLD1 POLDIP3 POLR1A POLR1G POLR2A POLR3A POLR3H POLRMT PPA1 PPA2 PPAT PPFIA1 PPFIBP1 PPIA PPIB PPID PPIE PPIF PPIL2 PPIL3 PPIL4 PPM1G PPME1 PPP1CA PPP1CC PPP1R11 PPP1R12A PPP1R2 PPP1R7 PPP2CA PPP2R1A PPP2R5A PPP2R5C PPP2R5D PPP2R5E PPP5C PPP6C PRDM10 PRDX1 PRDX2 PRDX3 PRDX6 PREP PREX1 PRKACB PRKAR1A PRKDC PRMT5 PROX1 PRP4K PRPF19 PRPF6 PRPF8 PRPS1 PRPSAP1 PRR12 PSAP PSAT1 PSMA1 PSMA2 PSMA3 PSMA4 PSMA5 PSMA6 PSMA7 PSMB2 PSMB3 PSMB4 PSMB5 PSMB6 PSMB7 PSMC1 PSMC2 PSMC3 PSMC4 PSMC5 PSMC6 PSMD1 PSMD11 PSMD12 PSMD13 PSMD14 PSMD2 PSMD3 PSMD4 PSMD6 PSMD7 PSMD8 PSME1 PSPC1 PTGES3 PTGR1 PTMA PTMS PTPN1 PTPN11 PTRHD1 PUF60 PUM3 PURA PURB PXN PXT1 PYCR1 PYGB PYGL PYGM QARS1 QDPR QPRT RAB10 RAB18 RAB1A RAB2A RAB7A RABEP1 RABEP2 RABGAP1 RABGEF1 RAC1 RACK1 RAD21 RAD23B RAD50 RAE1 RAI1 RAI14 RALY RAN RANBP1 RANBP2 RANGAP1 RARS1 RARS2 RASAL2 RBBP4 RBBP5 RBBP7 RBCK1 RBIS RBL1 RBM12 RBM14 RBM22 RBM25 RBM26 RBMS3 RBMX RBX1 RCC1 RCC2 RCN2 RDH11 RECQL RELA REPIN1 RETSAT REXO4 RFC3 RFC4 RFX5 RGS10 RHOA RHOC RIF1 RIOX2 RLBP1 RMDN1 RNASEL RNF20 RNF220 RNF40 RNH1 RNMT RNPS1 RO60 ROCK1 ROCK2 RPA1 RPA3 RPL10 RPL10A RPL11 RPL12 RPL13A RPL14 RPL15 RPL17 RPL18A RPL19 RPL21 RPL22 RPL23 RPL23A RPL24 RPL27 RPL27A RPL3 RPL30 RPL31 RPL34 RPL35 RPL35A RPL36 RPL37 RPL38 RPL4 RPL5 RPL6 RPL7 RPL7A RPL8 RPL9 RPLP0 RPLP2 RPN1 RPN2 RPS11 RPS12 RPS13 RPS14 RPS15 RPS15A RPS17 RPS18 RPS19 RPS2 RPS20 RPS21 RPS23 RPS25 RPS27 RPS27A RPS3 RPS3A RPS4X RPS5 RPS6 RPS6KA1 RPS6KA3 RPS7 RPS8 RPS9 RPSA RPUSD2 RRM1 RRP1 RRP12 RRP9 RRS1 RSBN1L RSF1 RSL1D1 RTCB RTF1 RTN4 RTRAF RUVBL1 RUVBL2 RYBP S100A10 S100A13 SACM1L SACS SAE1 SAFB SAFB2 SAMM50 SAP18 SAR1A SARNP SARS1 SARS2 SART3 SAT1 SAT2 SBDS SCAF11 SCP2 SCPEP1 SDCBP SDE2 SDF2L1 SDHA SDHAF3 SDHB SEC22B SEC23A SEC31A SEC62 SEC63 SELENOH SENP1 SEPTIN11 SEPTIN2 SEPTIN7 SEPTIN9 SERBP1 SERPINB1 SERPINB6 SET SETX SF3A1 SF3A2 SF3A3 SF3B1 SF3B2 SF3B3 SFN SFPQ SFRP2 SGCZ SGF29 SGTA SH3GL1 SH3GLB1 SH3PXD2B SHC1 SHMT1 SHMT2 SHTN1 SIRT1 SIRT5 SLC12A2 SLC25A1 SLC25A24 SLC25A3 SLC25A4 SLC25A5 SLC25A6 SLC7A1 SLC7A6OS SLFN5 SLIRP SLK SLTM SMAD4 SMAP2 SMARCA1 SMARCA4 SMARCA5 SMARCC1 SMARCC2 SMARCE1 SMC1A SMC2 SMC3 SMC4 SMC6 SMCHD1 SMG6 SMNDC1 SMS SNCA SND1 SNRNP200 SNRNP40 SNRNP70 SNRPA SNRPF SNRPG SNTB1 SNU13 SNW1 SNX1 SNX2 SNX30 SNX5 SNX6 SNX9 SOD1 SON SORD SOX10 SP100 SP3 SPAG7 SPART SPATS2L SPCS2 SPIN1 SPTAN1 SPTBN1 SQLE SRFBP1 SRI SRP14 SRP68 SRP72 SRRM1 SRRM2 SRRT SRSF1 SRSF11 SRSF3 SRSF6 SRSF7 SRSF9 SSB SSBP1 SSRP1 STAG1 STAG2 STAMBP STARD10 STAT1 STAU1 STIP1 STMN1 STOML2 STRAP STUB1 STX7 STXBP2 SUB1 SUCLA2 SUCLG1 SUCLG2 SULT1C2 SUPT16H SUPV3L1 SURF2 SWAP70 SYMPK SYNCRIP SYNE2 SYNRG TADA3 TAF1B TAF6 TAF9 TAGLN2 TALDO1 TARDBP TARS1 TBC1D24 TBC1D4 TBCA TBL1XR1 TBL2 TCF20 TCHH TCOF1 TCP1 TDRD7 TECR TEF TEKT1 TES TEX10 TFAM TFAP2C TFB2M TFIP11 THEM4 THG1L THNSL1 THOC2 THOC5 THOC7 THOP1 THRAP3 TIGAR TIMCC TIMM50 TIPRL TKT TLE4 TMLHE TMOD3 TMPO TMSB10 TMSB4X TNPO1 TNPO3 TOMM34 TOMM40 TOMM5 TOMM70 TOP1 TOP2B TOR1AIP1 TP53BP1 TPD52 TPD52L1 TPI1 TPM3 TPM4 TPMT TPP2 TPR TPT1 TPX2 TRA2A TRA2B TRAP1 TRAPPC6B TRIM2 TRIM25 TRIM28 TRIM3 TRIM33 TRIP11 TRIR TRMT1 TRMT10C TRMT5 TRMT61B TRPS1 TRPV2 TRRAP TSNAX TSPYL1 TSR1 TST TTC1 TTC28 TTC33 TTC7B TTLL12 TTLL7 TTN TUBGCP3 TUFM TWF2 TXN TXN2 TXNDC5 TYW1 U2AF1 U2SURP UBA1 UBA2 UBA3 UBA52 UBE2I UBE2N UBE2V2 UBE4B UBLCP1 UBN1 UBN2 UBR4 UBTF UCK2 UGDH UGGT1 UGP2 UNC13C UNC45A UPF1 UPP1 UPRT UQCRB UQCRC1 UQCRC2 UROS USP14 USP15 USP39 USP47 USP5 USP7 UTP25 UTP3 UTP4 UTRN UXT VAPA VAPB VARS1 VAV2 VBP1 VCL VCP VDAC1 VDAC2 VDAC3 VIM VPS29 VPS4A VPS4B VTA1 VWA8 WARS1 WARS2 WASHC5 WBP11 WDR1 WDR33 WDR35 WDR43 WDR70 WDR75 WDR91 WIPI2 XAB2 XPNPEP1 XPNPEP3 XPO1 XPO7 XPOT XRCC1 XRCC5 XRCC6 XRN2 YARS1 YARS2 YEATS4 YTHDC1 YWHAB YWHAE YWHAG YWHAH YWHAQ YWHAZ ZBTB21 ZBTB5 ZBTB7A ZC3H11A ZC3H13 ZC3H14 ZC3H18 ZC3H7B ZC3HAV1 ZC3HAV1L ZC3HC1 ZCCHC9 ZDHHC16 ZDHHC3 ZER1 ZFAND6 ZFP64 ZFR ZFTRAF1 ZKSCAN1 ZMIZ1 ZMIZ2 ZMYM2 ZMYM3 ZMYM4 ZMYND8 ZNF138 ZNF141 ZNF207 ZNF276 ZNF292 ZNF33B ZNF43 ZNF473 ZNF622 ZNF638 ZNF652 ZNF654 ZNHIT1 ZRANB2 ZYX ZZEF1 ZZZ3
Column: 41467_2023_43519_MOESM3_ESM.xlsx-acetylomics-Symbol
Caption: genes by analyzing H3K27ac ChIP-Seq data in the promoter regions of NCSC genes in WM**1**  Supplementary Data 1

Genes (326): AASS ABCE1 ABHD10 ACAA1 ACAA2 ACAD9 ACAT1 ACO2 ACOT13 ACOT7 ACOT8 ACOX1 ACOX3 ACSF2 ACTN4 ACTR6 AGPS AHSA1 AK2 AK3 ALDH4A1 ALDH6A1 ANAPC2 ANXA5 ARFIP1 ARHGDIA ATAD3A ATAD3B ATM ATP5F1A ATP5F1C ATP5F1E ATP5PB ATP5PD ATP5PF ATP5PO ATP6V1B2 ATRX BAZ1A BCL2 BCL9L BPHL BRD7 BRF1 CABIN1 CAP1 CAT CBR1 CBR3 CBX3 CCDC47 CCT3 CCT5 CCT7 CCT8 CDC42 CDC5L CHAF1A CHAMP1 CISD1 CISD2 CLYBL COPG1 COPS2 COX17 CPSF1 CREBBP CREBRF CS CSPP1 CSTB CTTN CUL1 CUL4B CYCS CYP51A1 DBI DCTN1 DCTN2 DDB1 DDX1 DDX23 DDX24 DDX39A DECR1 DECR2 DHX16 DIDO1 DLD DLST DMAC2L DNAJB1 DYNC1H1 DYNC1LI1 DYNLL1 EBNA1BP2 ECH1 ECI2 EEF1G EEF2 EHHADH EIF2S2 ENO1 EP300 ETFB EXOSC5 EZR FABP5 FAHD1 FERMT2 FNBP1L GARS1 GCLM GMFB GNPAT GOT1 GOT2 GPT2 GRPEL1 GSN GSPT1 GSTK1 GSTO1 GSTZ1 H1-5 H4C7 HACL1 HK1 HMGCL HMGCS1 HNRNPR HNRNPU HP1BP3 HSD17B4 HSDL2 HSP90AA1 HSPA4 HSPA8 HSPA9 HSPD1 HSPH1 IDH1 IDH3A IDH3B IGF1R INTS4 IVD KAT6A KMT2A LACTB2 LAP3 LAS1L LBR LLPH LMNB1 LMNB2 LONP1 LONP2 LRPAP1 MAGEA4 MAPK8 MARS1 MBTD1 MCCC1 MCCC2 MCM3 MCM4 MDH1 MDH2 ME2 MED12 MIDEAS MIX23 MMADHC MRGBP MRPL12 MRRF MTHFD1 MTHFS MTIF2 MYBBP1A MYO18A NACA NADK2 NANS NARF NASP NBN NDUFA9 NDUFS3 NDUFV2 NEK9 NIPBL NNT NOC3L NONO NOP58 NOSIP NPM1 NUMA1 OGDH OPA1 PAFAH1B1 PCBD2 PCNA PDHA1 PDHB PDHX PDS5A PEX2 PFKL PGAM1 PGK1 PGM1 PHF5A PLPBP PML POLR3A PPIA PRDX1 PRKDC PRP4K PSAT1 PSMA3 PSMA4 PSMA7 PSMB3 PSMC2 PSMC3 PSMC4 PTGES3 PURA PYGL RAI1 RARS1 RBBP5 RBBP7 RBL1 RBM25 RBM26 RECQL RNPS1 RPL10A RPL38 RPL4 RPL6 RPL7 RPN1 RPS3 RPUSD2 RRP12 RRS1 RSF1 RSL1D1 RTN4 RUVBL1 SAR1A SAT2 SCP2 SDCBP SDE2 SDHA SDHB SET SFPQ SH3PXD2B SLC25A1 SLC25A3 SLC25A4 SMARCA1 SMC2 SMC3 SMC4 SMC6 SNRNP70 SNX2 SP100 SPAG7 SPCS2 SRP68 SSBP1 SSRP1 STAG1 STAG2 STARD10 STIP1 STOML2 SUCLA2 SUCLG1 SULT1C2 SUPT16H SUPV3L1 SYNCRIP TARS1 TCOF1 TIMCC TMPO TPM4 TPP2 TPR TPX2 TRMT10C TRPS1 TSR1 TST TTC1 TTC7B TUFM UBA1 UBLCP1 UGDH UPP1 VDAC2 VDAC3 VPS29 WARS1 WBP11 WDR1 XPNPEP3 XRCC5 XRCC6 YARS1 YWHAE YWHAG YWHAZ ZNF141
Column: 41467_2023_43519_MOESM3_ESM.xlsx-Sheet1-Unnamed_1
Caption: genes by analyzing H3K27ac ChIP-Seq data in the promoter regions of NCSC genes in WM**1**  Supplementary Data 1

Genes (78): ABHD10 ACAA1 ACAA2 ACO2 ACOX1 AGPS AK2 AK3 ANAPC2 ANXA5 ATAD3B ATP5F1A BCL2 BRF1 CBR1 CISD2 CREBBP CREBRF CSPP1 CUL4B DECR1 DECR2 ECI2 EEF1G EHHADH EP300 EZR FNBP1L GCLM GNPAT GSTK1 GSTO1 H1-5 HACL1 HMGCL HSD17B4 HSP90AA1 HSPA9 IDH1 IGF1R LACTB2 LAP3 LLPH LONP2 MARS1 MDH2 MIDEAS MTHFD1 NASP NIPBL NNT NUMA1 OPA1 PAFAH1B1 PCBD2 PDS5A PEX2 PRDX1 PSAT1 PSMA7 RAI1 RPL7 RRP12 RRS1 SCP2 SDHA SDHB SET SMC4 SPAG7 SPCS2 SULT1C2 TPX2 TRMT10C TTC1 UPP1 YWHAG ZNF141
Column: 41467_2023_43519_MOESM3_ESM.xlsx-Sheet3-Unnamed_1
Caption: genes by analyzing H3K27ac ChIP-Seq data in the promoter regions of NCSC genes in WM**1**  Supplementary Data 1

Genes (118): ABCG2 ABTB3 ACSL5 ADAMTSL1 AJUBA AMIGO2 ANKRD1 AR ARHGAP29 ATP8B1 BASP1 BDNF BNC1 CALB2 CARD11 CCDC69 CCDC88C CDH4 CDK15 CDYL2 CITED2 CLU CNN1 COLEC10 CORO6 CPA4 CREB3L1 CRIM1 CYP2S1 DIO2 DMBT1 DOCK2 DSE EGFR ELFN2 F2RL1 F3 FAT4 FERMT1 FLNC FMNL1 FOXA1 GALNT6 GATA2 GDA GLIS2 GPRC5A GPRC5C HES7 IGFN1 IL4R IL7R INSYN2B IRS1 JUP KISS1 KRT18 KRT7 KRT8 KRT80 KRT81 KRT86 LAMA5 LYPD6B MARCHF4 MECOM MGST1 MICAL2 MYEOV NMT2 NTNG1 NUAK1 ODAD2 PADI3 PAWR PBX1 PDGFC PHLDB2 PITX1 PKP2 PLAC8 PLAGL1 PLAU PLEKHA6 PSG4 PSG5 PSG9 REN RUNX2 SAMD11 SAMD12 SCN5A SCNN1A SECTM1 SERPINB7 SFN SH3RF2 SLC16A14 SLC38A4 SLC8A1 SLPI SOX9 TBC1D2 TBL1X TMEM184A TMEM200A TMEM40 TNFAIP2 TNFSF18 TOR4A TOX TRERF1 UCP2 VASN ZDHHC2 ZIC2 ZNF185 ZNF467
Column: 41467_2023_43519_MOESM4_ESM.xlsx-WM164-UNDIFF; 41467_2023_43519_MOESM4_ESM.xlsx-SK-MEL-28-UNDIFF
Caption: metabolism were identified STRING analysis (Fig. 6d: acetylated peptides are shown in Supplementary Data **2**)  Supplementary Data 2

Genes (106): ABCC3 AKR1C3 ANTXR2 ANXA1 ARL4C AXL BMAL2 BMERB1 BMP2 C12orf75 CARD10 CAV1 CCDC9B CCN1 CD163L1 CDH13 CLCF1 CLMP COL12A1 COL13A1 COL5A1 DKK1 DOCK5 DPYD EFNB2 ERRFI1 F2RL2 FAM171A1 FAM20C FBLIM1 FJX1 FLNB FOSL1 FOXF1 FZD2 GAS6 GATA3 GFRA1 GLIPR1 GPR176 HRH1 ID1 IGFBP6 IL11 IL1B IL31RA INHBA ITGA2 ITGA3 JUN KCNMA1 KCNN4 LAMB3 LDOC1 LOXL2 MPP4 MT1E MT2A NALF1 NEGR1 NGEF NMNAT2 NRG1 NRP1 NTN4 PAPPA PDGFRB PKIA PLAUR PODXL PRDM1 PRSS23 PTX3 PXDN RAB27B ROBO4 S100A2 SACK1G SDK1 SLC12A8 SLC14A1 SLC16A2 SLC2A1 SLFN11 SLIT2 SMAGP SPOCD1 SPOCK1 SPRED3 STAC STC2 STRA6 STX1A SYNPO SYT1 THSD4 TLE4 TLR4 TNFRSF12A TOX2 TPBG TPM1 TWIST2 VEGFC VIPR1 VIT
Column: 41467_2023_43519_MOESM4_ESM.xlsx-WM164-UNDIFF_NCSC; 41467_2023_43519_MOESM4_ESM.xlsx-SK-MEL-28-UNDIFF_NCSC
Caption: metabolism were identified STRING analysis (Fig. 6d: acetylated peptides are shown in Supplementary Data **2**)  Supplementary Data 2

Genes (66): ABCA6 AIM2 ANGPTL4 BST1 CACNA2D3 CADM1 CADM3 CCL2 CD96 CEMIP CHST1 CHST2 CSRP2 CTSS CXCL8 CYB5R2 DEPDC7 DRD2 EHF EML1 FAM135B FAT3 FEZ1 FLT1 FOXC2 GDNF GLI2 HHEX IER3 ITGB8 KIAA1755 LRRC15 MAP1LC3A MUC5B NES NRXN3 NTM OPRD1 PCSK5 PHLDA2 PLA2G7 PMEPA1 PXYLP1 RAMP1 S100A6 SEMA3B SERTAD4 SFRP1 SH3PXD2A SHISA2 SLC24A3 SLITRK6 SOX2 SQOR ST8SIA5 STK32B SULF1 TCAF2 TFAP2C TGFA TGFBI TMEM171 TMEM47 TSPAN13 WNT5A ZNF469
Column: 41467_2023_43519_MOESM4_ESM.xlsx-WM164-NCSC; 41467_2023_43519_MOESM4_ESM.xlsx-SK-MEL-28-NCSC
Caption: metabolism were identified STRING analysis (Fig. 6d: acetylated peptides are shown in Supplementary Data **2**)  Supplementary Data 2

Genes (25): ABCA8 AGMO ALDH1A3 BAALC CADM4 COL4A1 CRIP2 EPHB3 FREM1 FREM2 GAS7 GRIK2 LAMA4 LGI4 LOXL3 LOXL4 OLIG2 PCDH1 PRICKLE2 PTPRZ1 RFTN2 SERPINA5 SLC35F1 SORCS1 SPRY4
Column: 41467_2023_43519_MOESM4_ESM.xlsx-WM164-NCSC_Transitory; 41467_2023_43519_MOESM4_ESM.xlsx-SK-MEL-28-NCSC_Trans
Caption: metabolism were identified STRING analysis (Fig. 6d: acetylated peptides are shown in Supplementary Data **2**)  Supplementary Data 2

Genes (29): ALDH1A1 ANO4 BCHE COL11A2 COL9A1 CX3CL1 EBF3 FXYD3 GDF11 LRRTM4 LSAMP MAMDC2 MCAM MMP15 NELL1 NPR1 PCDH7 PCSK6 PLBD1 PRSS33 RAPGEF4 RNASE1 SCRG1 SELENBP1 SEMA3E SOD3 SORL1 TSPAN7 XYLT1
Column: 41467_2023_43519_MOESM4_ESM.xlsx-WM164-Transitory; 41467_2023_43519_MOESM4_ESM.xlsx-SK-MEL-28-TRANS
Caption: metabolism were identified STRING analysis (Fig. 6d: acetylated peptides are shown in Supplementary Data **2**)  Supplementary Data 2

Genes (125): ACP5 ADCY1 ADGRG1 ANK2 APOC1 APOE ASAH1 ASB2 ASPNAT ATP10A ATP6V0A4 BCAS3 BCL2A1 BEST1 BIRC7 C11orf96 CA14 CAPN3 CARD14 CDK5R1 CELF2 CHCHD10 CHCHD6 CHL1 CHN2 CITED1 CPN1 CTTNBP2 DAPK1 DCT DIPK1C DSTYK DUSP15 ESRP1 FAM167B FCER1G FCGR2B FMN1 GAB2 GALNT3 GAPDHS GDF15 GHR GJB1 GNPTAB GPM6B GPNMB GPRC5B GREB1 GRK3 GYG2 GYPC HAS2 HPS4 HTR2B ID4 IGSF11 INPP4B IRF4 IRX6 KAZN KLF15 LAMA1 LAMC3 LDB3 LGALS3 LGI3 LINGO1 LRGUK MBP MCC MERTK MFAP3L MITF MOB3B MYO10 NKAIN4 NRG3 NSG1 OGDHL P2RX7 PDE3B PFKFB2 PHACTR1 PI15 PLA1A PLEKHH1 PLXNC1 PMEL PMP2 PPARGC1A PRR5 QDPR RAB38 RAP1GAP RASSF3 RENBP RLBP1 RRAGD SCUBE2 SEPTIN4 SIRPA SLC24A5 SLC27A3 SLC45A2 SLC5A4 SOX6 ST3GAL6 ST8SIA1 STK32A STXBP6 TBC1D16 TBC1D7 TMC6 TMCC2 TTYH2 TUBB4A TYR TYRP1 UBAP1L UGT2B7 VAT1 VGF WFDC1 ZNF704
Column: 41467_2023_43519_MOESM4_ESM.xlsx-WM164-Transitory_Melanocytic; 41467_2023_43519_MOESM4_ESM.xlsx-SK-MEL-28-MEL_TRANS
Caption: metabolism were identified STRING analysis (Fig. 6d: acetylated peptides are shown in Supplementary Data **2**)  Supplementary Data 2

Genes (62): ABCB5 ABCD1 ADAM23 ADCY2 AKAP19 ANKRD30B APOLD1 ATP6V0D2 CAPG CCDC171 CCL18 CDH1 CDH3 CEACAM1 CFAP61 DENND2D DNAJA4 ENTHD1 EPHA5 FAM174B FYB1 GFOD1 GOLGA7B GPR143 H2AJ HMOX1 HSD17B14 IL12RB2 IL16 KCNAB2 KCP LXN MAPK4 MAT1A MLANA MYO1D NAV2 NR4A3 OCA2 PRDM7 PRKCB PRUNE2 PYCARD QPCT RGS12 RNF144B RNLS RUNX3 SACK1H SEMA6A SLAMF7 SLC16A6 SLC7A8 TDRD3 TNFRSF14 TPPP TRIM63 TRPM1 TSPAN10 TTC39A VEPH1 ZDHHC11B
Column: 41467_2023_43519_MOESM4_ESM.xlsx-WM164-Melanocytic; 41467_2023_43519_MOESM4_ESM.xlsx-SK-MEL-28-MEL
Caption: metabolism were identified STRING analysis (Fig. 6d: acetylated peptides are shown in Supplementary Data **2**)  Supplementary Data 2

Paper: PMC10686983
